Paper: PMC3867347
Source: Rummagene, which extracts columns of genes from supplementary tables. Genes are given as human symbols even where the study used another organism, and not in the table's order.

Column: pone.0082200.s001.doc-0-Gene
Caption: demonstrated binding sites for several miRNA complementary to groups of upregulated and downregulated genes (**Tables S1**)  Putative miRNA complementary to the 3′ UTR of the upregulated genes in high altitude acclimatized fetal carotid arteries compared to normal control. (DOC)  Click here for additional data file
Genes (24): ACTN1, AKT1, ANXA11, ATF3, BCL2, CDV3, COL18A1, CRELD2, DNAJB5, FADS2, HR, IGF2R, IGFBP3, KHSRP, MED16, MTCH1, MTMR2, PIM2, PLXNB1, RBM42, SERPINH1, SURF6, TGFB3, TP53I11

Column: pone.0082200.pdf-0-Symbol
Genes (38): ACTN1, ADIPOR1, AKT1, ANXA11, ATF3, ATF6B, ATG4B, BCL2, CDV3, COL18A1, COX7B, CRELD2, DCAF8, DNAJB5, DNAJC21, DYNC1H1, FADS2, GNL1, HR, IGF2R, IGFBP3, KDM4A, KHSRP, MED16, MTCH1, MTMR2, MYOT, PIM2, PLXNB1, RBM42, SERPINH1, SLC16A3, SNRNP70, SURF6, TGFB3, TNC, TP53I11, WASF2

Column: pone.0082200.pdf-1-Symbol
Genes (8): ALOX5AP, BATF3, CRABP2, RGS10, RNASE6, RPL35, SHLD2, TRA

Column: pone.0082200.s002.doc-0-Gene
Caption: for several miRNA complementary to groups of upregulated and downregulated genes (Tables S1 & **S2**)  Putative miRNA complementary to the 3′ UTR of the downregulated genes in high altitude acclimatized fetal carotid arteries compared to normal control. (DOC)  Click here for additional data file
Genes (6): ALOX5AP, BATF3, CRABP2, RGS10, RNASE6, SHLD2
